Source: Rummagene, which extracts columns of genes from supplementary tables. Genes are given as human symbols even where the study used another organism, and not in the table's order.

Genes (10): ABCC2 ACBD7 CLDN6 DAPK2 ERCC2 GLRX2 NMT1 OASL PROM2 TRAF3IP3
Column: 12672_2025_Article_2734.nxml-Table_1-Biomaker

Genes (18): AHNAK ARL4D CDH3 CFTR EGFR IRF8 MSH4 NFE2 OTX1 RBBP8 RPP21 SALL3 SH3RF2 TAP1 TIPE3 TRPS1 TWIST1 ZNF671
Column: 12672_2025_Article_2734.nxml-Table_2-Biomaker

Genes (10): COL6A1 CRYAB FN1 FOXP3 LDLRAD3 LIG1 PPP2R2B PTHLH SMAD6 TOX
Column: 12672_2025_Article_2734.nxml-Table_3-Biomaker

Paper: PMC12141719
